Paper: PMC9693493
Source: Rummagene, which extracts columns of genes from supplementary tables. Genes are given as human symbols even where the study used another organism, and not in the table's order.

Column: vaccines-10-01941.pdf-0-Target
Genes (8): GAPDH LEAP2 TLR5 TLR3 IL10 TLR2 MUC2 IL6
